Paper: PMC10584849
Source: Rummagene, which extracts columns of genes from supplementary tables. Genes are given as human symbols even where the study used another organism, and not in the table's order.

Column: 41598_2023_44681_MOESM3_ESM.xlsx-Sheet1-supplementary_table_S1_The_top_100_SLC31A1_co-expressed_genes
Caption: correlated genes. In addition, we acquired the top 100 SLC31A1 co-expressed genes (Supplementary Table **S1**)  Supplementary Table S1
Genes (80): KCNG4, TH, DGKK, HACD3, ALG2, OCRL, AKAIN1, CHGA, SLC18A1, CHRNB4, SYT4, TMX4, TTC8, CHUK, ATP6V1G1, SPOCK3, TMEM63C, VPS33A, TLX2, PHOX2B, DRGX, TNPO1, CHGB, FAIM2, SHC1, CAMK4, JKAMP, HAND2, CHRNA3, RAB3C, DNAJC3, UMAD1, SLC6A2, DBH, CFAP20, TBX20, YIPF6, SURF4, ZDBF2, GCH1, CALM2, INSM2, MAB21L2, HTATSF1, PROKR1, HAND1, MRAP2, CYB561, INIP, GPR22, G3BP2, RBM18, CELF3, GPR107, RIMBP2, FAM163B, SEZ6L2, EML5, QDPR, SLC35D3, SLC18A2, FAM163A, PRPF4, PHOX2A, RET, TM9SF2, DDC, DRD2, PTPRN2, ERLEC1, COG5, CDK5R2, MAB21L1, PRLHR, BEGAIN, SHF, ARFGEF3, L1CAM, UBQLN1, SCG2
